Gene lists read by software from the paper's tables and supplementary files (Rummagene). Names were converted to human gene symbols, whatever the organism studied; row order is not kept.

Genes (802): ABCA1 ABCB4 ABCC4 ABCG1 ABHD6 ABI1 ABLIM1 ABR ACSL1 ACTR2 ADAM28 ADARB1 ADD2 ADD3 ADGRE5 ADK ADNP AEBP2 AFF3 AFF4 AGPAT5 AHNAK AIM2 AKAP13 AKNA AKT3 ALOX5 ALOX5AP ALPK1 AMFR AMN1 AMPD3 AMZ1 ANAPC16 ANK2 ANK3 ANKRD13A ANKRD44 ANTXR2 APBB1IP APLP2 ARAP1 ARAP2 ARB2A ARHGAP15 ARHGAP17 ARHGAP24 ARHGAP25 ARHGAP31 ARHGAP6 ARHGEF1 ARID1B ARID4A ARID4B ARID5B ARRDC2 ATAD2B ATF7IP ATP2B1 ATP8B1 AUTS2 B4GALT1 BABAM2 BACE2 BACH2 BANK1 BBX BCAS4 BCL11A BCL11B BCL2 BIRC3 BLK BLTP1 BMERB1 BMP2K BMPR2 BOD1L1 BPTF BRAF BTBD10 BTBD9 BTG1 BTLA C12orf42 C2CD5 C9orf72 CAMK1D CAMK2D CAMK2G CARD11 CAST CBLB CCDC141 CCDC50 CCDC6 CCDC91 CCND3 CCR6 CCR7 CCSER1 CCSER2 CD19 CD200 CD200R1 CD22 CD37 CD40 CD44 CD47 CD52 CD53 CD55 CD58 CD69 CD72 CD74 CD79B CD80 CD82 CD83 CD84 CD86 CD96 CDC14A CDC40 CDC42SE1 CDK13 CDK19 CELF2 CEMIP2 CEPT1 CHD1 CHD3 CHD6 CHD7 CHL1 CHPT1 CIITA CLEC16A CLEC17A CLEC2D CLIP2 CLNK CLNS1A CLYBL CMIP CNKSR2 CNOT6L CNR1 CNR2 CNST CNTRL COL19A1 COTL1 CPQ CR1 CR2 CREBRF CRIM1 CRYBG1 CSNK1G2 CSNK1G3 CTNNB1 CTSS CTSZ CXCR4 CXCR5 CYB561A3 CYFIP2 CYRIA CYRIB CYTH1 DAPP1 DBNL DDX60 DDX60L DEK DENND11 DENND4A DENND5A DGKA DGKD DGKG DIAPH2 DIP2B DMXL1 DNMBP DOCK10 DOCK11 DOP1B DPEP2 DRAM2 DTNBP1 DTX1 DUS2 DUSP18 EBF1 ECHDC2 EEA1 EEIG1 EFR3A EIF4G3 ELF1 ELF2 ELK4 ELOVL5 EMB EML4 EPM2A EPSTI1 ERICH1 ETS1 EVA1C EVL EXT2 EZR FADS3 FAM117B FAM169A FAM177B FAM20B FBXL17 FCGR2A FCGR2B FCMR FCRL1 FCRL2 FCRL3 FCRLA FDFT1 FGD2 FGD3 FGR FIG4 FLNB FMNL3 FNBP1 FOXP1 FRMD4A FRY FYB1 FYN GABBR1 GALNTL6 GAS7 GATM GBP2 GBP4 GCNT1 GCNT2 GDPD5 GFOD1 GGA2 GINM1 GLB1 GLIPR1 GNA12 GNAQ GNB5 GNG2 GNG7 GPBP1 GPM6A GPR183 GRAMD1B GRAP GRAP2 GRAPL GRK3 GSAP GSN HCK HDAC9 HEATR5B HERC3 HIF1A HIP1R HIVEP3 HLA-B HLA-DMB HLA-DPA1 HLA-DPB1 HLA-DQA1 HLA-DQB1 HLA-DRA HLA-DRB1 HLA-DRB5 HLA-E HLA-F HMOX1 HSD17B11 HSPA12A HVCN1 IDI1 IER5 IFI16 IFI44L IFT57 IGF1R IKZF1 IKZF3 IL13RA1 IL16 IL4R IL7 IL7R IMMP2L INPP4B INPP5A INPP5D INPP5F IQSEC1 IRF8 ITGAX ITGB2 ITM2B ITPKB ITPR1 ITSN2 JADE2 JADE3 JAK1 JAM3 JAZF1 JMJD1C KAT6A KATNAL1 KCNH8 KCNJ3 KCNN4 KCNQ1 KDM2B KDM4C KDM7A KHDRBS2 KIF13A KIF16B KIF5C KLF2 KLF6 KLF7 KLHL2 KLHL24 KLHL29 KLHL36 KMO KMT2E KYNU L1TD1 L3MBTL3 L3MBTL4 LAPTM5 LAT2 LBH LCP1 LDLRAD4 LGALS9 LILRB1 LIPA LMBRD1 LPGAT1 LPIN2 LPP LRCH1 LRRFIP1 LRRK2 LTB LY86 LY9 LYN LYPLAL1 LYSMD2 LYST MACROD2 MAML2 MAML3 MANBA MAP3K1 MAP3K5 MAP4K2 MAP4K4 MAPK1 MAPRE2 MARCHF1 MARF1 MBNL1 MBP MCOLN2 MCTP1 MCUB MDM4 MECP2 MEF2A METTL21A MGAT4A MGAT5 MICAL3 MNDA MOB1B MOB3B MORC3 MPEG1 MPP7 MS4A1 MS4A14 MSN MSRA MTM1 MTPN MTSS1 MTURN MX2 MYCBP2 MYH9 MYLIP MYO15B MYO1E MYO9A MYO9B NAAA NAMPT NBPF14 NCK2 NCKAP1L NEK6 NETO1 NFATC1 NIBAN3 NIN NIPAL2 NIPBL NLRC3 NLRC5 NOL4L NOTCH2 NR3C1 NR3C2 NR4A1 NUB1 NUP88 OFD1 OGA OSBPL10 OSBPL8 P2RY14 PACS1 PAN3 PARP11 PARP12 PARP14 PARP15 PARP8 PARP9 PARVG PATJ PAWR PAX5 PBX3 PCDH9 PCED1B PCGF5 PCM1 PDCD4 PDE3B PDE4D PDE7A PDE7B PDE8A PDK3 PEAK1 PEBP4 PELI2 PHACTR2 PHF14 PHF20 PHLPP1 PHTF2 PIK3AP1 PIK3C2B PIK3CA PIK3CD PIK3IP1 PIKFYVE PIP4K2A PKIG PLAC8 PLEK PLEKHA1 PLEKHA2 PLEKHF2 PLEKHG1 PLEKHG7 PLEKHO1 PLXDC2 POU2F2 PPM1K PPP1R12A PPP1R16B PPP3CA PRAG1 PRDM2 PRDM4 PREX1 PRKACB PRKAG2 PRKCB PRKCE PRKCH PRKN PRKX PRRC2B PSD3 PSEN1 PSIP1 PSTPIP1 PTBP3 PTGR3 PTK2 PTPN12 PTPN6 PTPRC PTPRK PTPRO PXK PYHIN1 QSOX2 RAB11FIP1 RAB11FIP4 RAB14 RAB31 RAB8B RABEP1 RABEP2 RALGPS2 RAPGEF1 RASA3 RASGRP2 RASSF2 RASSF3 RBL2 RCSD1 REL REPS2 RERE RESF1 RETREG1 RFX3 RGS7 RHBDF2 RHOH RICTOR RIMKLB RIN3 RIPOR1 RIPOR2 RNASEH2B RNF13 RNF130 RNF144B RNF145 RNF216 RNF44 ROR1 RPS6KA2 RPS6KA3 RRAS2 RUBCNL RUNX1 RUNX3 RYK SAMD4A SAP25 SARAF SAT1 SBF2 SCIMP SCML1 SCML4 SCRN1 SDCBP SDK2 SELL SEMA7A SEPTIN6 SEPTIN7 SERHL2 SERINC1 SERINC5 SERPINB6 SERPINB9 SESN1 SESN3 SESTD1 SETD2 SETX SFT2D2 SGCE SGPP1 SH2B3 SH3BGRL SH3BP2 SH3BP5 SH3KBP1 SHISA8 SHISAL2A SHOC1 SIDT2 SIMC1 SIPA1 SIPA1L1 SIPA1L3 SKAP2 SLC14A1 SLC15A4 SLC25A13 SLC25A24 SLC25A26 SLC25A29 SLC25A38 SLC2A3 SLC38A1 SLC38A11 SLC39A10 SLC44A2 SLC46A3 SLC49A4 SLC4A7 SLC66A2 SLC6A16 SLC9A7 SMAD3 SMAP2 SMARCA2 SMC6 SMCHD1 SMIM14 SNED1 SNX10 SNX13 SNX2 SNX8 SNX9 SORL1 SP100 SP110 SP140L SPATA6 SPDYE3 SPG11 SPIB SPOCK2 SPOPL SPTLC2 SREBF2 SRPK2 SSBP2 SSH2 ST3GAL1 ST3GAL5 ST6GALNAC3 STAG2 STAP1 STAT5B STAT6 STIM1 STIM2 STK10 STK17A STK17B STK24 STK38 STRBP STX7 STXBP5 SUMF1 SWAP70 SYK SYPL1 TAB2 TAF7 TAGLN TANC2 TANK TBC1D10C TBC1D22A TBC1D5 TBC1D9 TBL1X TC2N TCP11L2 TCTN1 TENM4 TENT5A TET3 TFEB TFEC TGFBR1 TGFBR2 TLR1 TLR10 TMC8 TMED8 TMEM131 TMEM131L TMEM156 TMEM163 TMEM243 TMEM273 TMEM71 TMOD2 TNFAIP8 TNFRSF10A TNFRSF13C TNFRSF1B TNRC6B TNRC6C TPK1 TPTEP2-CSNK1E TRABD2A TRAF3IP3 TRAF5 TRAK1 TRIM22 TRIM38 TRIM5 TRIO TRPS1 TSC22D3 TSHZ1 TSPAN33 TTC13 TTC39C TTC9 TTN TUBA1A TUT4 TXNIP UACA UBAC2 UBE2E2 UGT8 USP24 USP25 USP6NL UST UTRN UVRAG VAV2 VAV3 VCL VGLL4 VNN2 WASHC4 WDFY2 WDFY4 WDR37 WIPF1 XAF1 XPO6 YPEL2 ZBTB1 ZBTB10 ZBTB16 ZBTB18 ZBTB20 ZBTB37 ZBTB44 ZC3H12D ZC3H6 ZC3HAV1 ZCCHC2 ZCCHC7 ZDHHC14 ZDHHC21 ZEB2 ZFHX3 ZFP14 ZFP36L1 ZFP36L2 ZFP90 ZHX2 ZMAT1 ZNF14 ZNF141 ZNF154 ZNF160 ZNF254 ZNF318 ZNF439 ZNF44 ZNF441 ZNF516 ZNF529 ZNF540 ZNF736 ZNF737 ZNF821 ZNF831 ZNF846 ZNF91 ZNFX1
Column: media-20.xlsx-up_3-feature

Genes (621): ACTB ACTG1 AHCY AKR1A1 AMBRA1 ANAPC11 ANXA2 ANXA5 AP2S1 APOO AQP3 ARF1 ARF6 ARHGDIA ARL5B ARLN ARMC9 ARPC1B ARPC2 ARPC3 ATF4 ATOX1 ATP1A1 ATP2A2 ATP5F1A ATP5F1B ATP5F1D ATP5F1E ATP5IF1 ATP5MC1 ATP5MC2 ATP5MC3 ATP5ME ATP5MF ATP5MG ATP5MJ ATP5MK ATP5PB ATP5PF ATP6AP1 ATP6V0B ATP6V1F ATP6V1G1 AURKAIP1 B2M BAIAP2L1 BBLN BCAP31 BIRC2 BPNT2 BRI3 BSG BST2 BTF3 BTG2 BUD31 C12orf57 C19orf53 C1QBP CALM1 CALM3 CALR CALU CANX CAPNS1 CASP3 CAV1 CBX3 CCDC167 CCDC85B CCNI CCR2 CCT4 CCT6A CCT7 CD27 CD63 CD74 CD81 CD99 CDC37 CDK2AP2 CDK4 CDV3 CFL1 CHCHD10 CHCHD2 CHPF CISD1 CISD2 CKAP4 CLIC1 CLPTM1L CLTB COMMD6 COPE COPS9 COPZ1 CORO1A COX4I1 COX5A COX5B COX6B1 COX6C COX7A2 COX7B COX7C COXFA4 CRELD2 CST3 CSTB CTSD CTSH CTSZ CUTA CYBA CYC1 CYCS DAD1 DBI DDOST DDX21 DHFR DNAJB9 DPM3 DRAP1 DSTN DYNLL1 E2F1 EDF1 EEF1A1 EEF1B2 EEF1D EEF2 EIF1 EIF1B EIF3A EIF3E EIF3G EIF3K EIF3L EIF4A2 EIF4G1 EIF5A ELOB EMC6 EMP3 ENAM ENO1 ERGIC3 ERH ERLEC1 ERO1A ERP29 FAU FIS1 FKBP11 FKBP2 FLNA FTH1 FTL FUCA2 GABARAP GABARAPL2 GADD45GIP1 GANAB GAPDH GHITM GNAI2 GNAS GNB2 GNG5 GNL3 GPS2 GPX4 GRN GSTP1 GTF2A2 GTF3A GTF3C6 GUK1 H1-10 H1-2 H1-4 H2AJ H2AZ1 H3-3A H3-3B HADHA HAX1 HDGF HDLBP HEATR1 HINT1 HLA-A HLA-B HLA-C HLA-E HMGA1 HMGB1 HMGB2 HMGN1 HMGN2 HMGN3 HNRNPA1 HNRNPK HNRNPR HSBP1 HSP90AB1 HSP90B1 HSPA13 HSPA1B HSPA5 HSPA8 HYOU1 ICAM3 IFI27 IFI27L1 IFI27L2 IFI6 IFITM3 ILF2 IMP4 IPO5 ISG15 ISG20 ITM2B ITM2C JCHAIN JPT1 JTB JUNB JUND KARS1 KDELR1 KEAP1 KLF13 KRT10 KRTCAP2 LAMTOR4 LDHA LDHB LGALS1 LGALS3 LMAN1 LMAN2 LRPAP1 LRRC59 LSM1 LSM3 LSM4 LSM5 LSM7 LSP1 LY6E MAF1 MAMDC2 MANF MAP1LC3B MAP2K2 MECOM MGAT1 MICOS13 MIF MLEC MLH1 MORF4L2 MPC1 MRPL20 MRPL3 MRPL41 MRPL51 MRPL52 MRPL54 MRPL57 MRPS15 MRPS34 MT-CO1 MT-CO2 MT-CYB MT-ND4L MT-ND5 MT2A MTHFD2 MYBL2 MYDGF MYL12A MYL12B MYL6 MZB1 MZT2B NAA38 NACA NBEAL1 NCLN NDUFA1 NDUFA2 NDUFA6 NDUFAB1 NDUFAF8 NDUFB1 NDUFB10 NDUFB11 NDUFB2 NDUFB3 NDUFB7 NDUFC1 NDUFS5 NDUFS6 NDUFS7 NENF NEU1 NME4 NOP10 NPC2 NPM1 NUCLEOLIN OAZ1 OOEP OST4 OSTC P4HB PA2G4 PABPC1 PARK7 PARP10 PCBP1 PDIA3 PDIA4 PDIA6 PEBP1 PET100 PFDN2 PFDN5 PFN1 PGAM1 PHPT1 PIGT PIM2 PIM3 PKM PLAAT4 PLEKHA7 POLR2K POLR2L POMP PPDPF PPIA PPIB PPP1CA PPP1R14B PRDX1 PRDX4 PRDX5 PREB PRELID1 PRRC2A PSAP PSMA5 PSMB1 PSMB2 PSMB3 PSMB4 PSMB6 PSMC1 PSMD3 PSMD7 PSMD8 PSME1 PSME2 PTMA PTMS RABAC1 RAC1 RAC2 RACK1 RAN RANBP1 RBM8A RBX1 REX1BD RHOA RNASEH2C RNF181 RNF7 ROMO1 RPL10 RPL10A RPL11 RPL12 RPL13 RPL13A RPL14 RPL15 RPL18 RPL18A RPL19 RPL21 RPL22 RPL22L1 RPL23 RPL23A RPL24 RPL26 RPL27 RPL27A RPL28 RPL29 RPL3 RPL30 RPL31 RPL32 RPL34 RPL35 RPL35A RPL36 RPL36A RPL36AL RPL37 RPL37A RPL38 RPL39 RPL4 RPL41 RPL5 RPL6 RPL7 RPL7A RPL8 RPL9 RPLP0 RPLP1 RPLP2 RPN1 RPN2 RPS10 RPS11 RPS12 RPS13 RPS14 RPS15 RPS15A RPS16 RPS18 RPS19 RPS19BP1 RPS2 RPS20 RPS21 RPS23 RPS24 RPS25 RPS26 RPS27 RPS27A RPS27L RPS28 RPS29 RPS3 RPS3A RPS4X RPS4Y1 RPS5 RPS6 RPS7 RPS8 RPS9 RPSA RTRAF S100A10 S100A11 S100A16 S100A6 SAP18 SAT1 SDF2L1 SDF4 SDHC SEC11A SEC11C SEC61A1 SEC61B SEC61G SELENOK SELENOS SELENOT SELENOW SELPLG SEPHS1 SERBP1 SERF2 SERP1 SET SF3B5 SGK1 SH3BGRL3 SHMT2 SIVA1 SLC1A5 SLC25A3 SLC25A5 SLC25A6 SLC39A14 SLC3A2 SLC52A2 SLIRP SMDT1 SNRPB SNRPD1 SNRPD2 SNRPD3 SNRPG SNU13 SNX17 SOCS3 SPCS1 SPCS2 SPCS3 SQSTM1 SRA1 SRM SRP14 SRP72 SRP9 SRPRA SRSF2 SRSF3 SRSF9 SSBP1 SSNA1 SSR1 SSR2 SSR3 SSR4 SSU72 STARD7 STEAP1B STMN1 STT3A STUB1 SUB1 SUMO2 SUMO3 SUPT16H SURF4 SYF2 SYNC SYNGR2 TAGLN2 TAP1 TDG TIMM13 TIMM8B TKT TMA7 TMBIM6 TMCO1 TMED10 TMED2 TMED4 TMED9 TMEM147 TMEM160 TMEM208 TMEM219 TMEM258 TMSB10 TMSB4X TNFRSF17 TOMM20 TOMM22 TOMM7 TOR3A TPI1 TPT1 TRAM1 TRIM28 TRIR TRMT112 TSPO TUBA1B TUBB TUBB4B TUFM TXN TXNDC17 TXNDC5 TXNRD1 UBA52 UBALD2 UBB UBC UBE2J1 UBE2M UBE2S UBL5 UFC1 UFM1 UNC45A UQCR10 UQCR11 UQCRB UQCRFS1 UQCRH UQCRQ VAMP8 VARS1 VCP VDAC1 VIM XBP1 XPOT YBX1 YIF1A YWHAE ZC3H15 ZFP36 ZNF593 ZNF90 ZNHIT1 ZNRD2
Column: media-20.xlsx-up_4-feature

Genes (997): ABCA10 ABCA2 ABCC6 ABCC9 ABHD15 ABI1 ABI3 ABR ABTB3 ACACB ACAP2 ACER2 ACSBG2 ACSL1 ACSS3 ADAMTS1 ADAMTS19 ADAMTS2 ADAMTSL3 ADAMTSL4 ADAP1 ADARB1 ADARB2 ADCY1 ADCY2 ADCY4 ADCY9 ADD2 ADGRB3 ADGRL2 ADGRL3 AEBP1 AFAP1L1 AFF3 AGBL4 AGRN AIM2 AKAP13 AKAP9 AKT3 ALDH5A1 ALDH7A1 ALOX5 AMPH ANGPT1 ANK2 ANK3 ANKFN1 ANKIB1 ANKRD11 ANKRD26 ANKRD44 ANO2 ANTXR1 AOAH APBB1 APBB1IP APOBR ARAP2 ARG2 ARHGAP15 ARHGAP17 ARHGAP22 ARHGAP24 ARHGAP26 ARHGAP31 ARHGAP32 ARHGAP33 ARHGAP35 ARHGAP4 ARHGAP6 ARHGAP9 ARHGEF39 ARID1B ARID5B ARK2C ARL11 ARL15 ARMCX4 ARRDC2 ARRDC5 ASAP1 ATAD2B ATM ATP10B ATP9B ATRX AUTS2 AXDND1 AZIN2 B3GAT2 B3GLCT B4GALNT3 B4GALT6 BABAM2 BACH2 BAHCC1 BAIAP2 BAIAP3 BANK1 BAZ2B BBX BCL2 BCL2A1 BCORL1 BDH2 BICC1 BLK BMPR1A BNIPL BOD1L1 BPHL BPTF BRDT BTBD18 BTBD9 BTNL9 C10orf143 C10orf95 C11orf21 C12orf42 C1orf21 C1orf54 C3orf62 C6orf47 C8orf34 C8orf88 CA1 CACNA1C CACNA1D CACNA1E CACNB4 CADM2 CADPS CALCOCO1 CALN1 CAMK1D CAMK2D CAMK2G CAPS2 CARD11 CASP6 CATSPERB CBFA2T2 CBLB CCBE1 CCDC102B CCDC141 CCDC148 CCDC149 CCDC157 CCDC191 CCDC85A CCDC91 CCND3 CCR7 CCSER1 CCSER2 CD163 CD22 CD244 CD247 CD300E CD3G CD4 CD7 CD72 CD83 CD84 CDC14A CDC42SE2 CDCP1 CDH13 CDK13 CDK14 CDK15 CDK5RAP2 CDON CDPF1 CECR2 CELF2 CEMIP2 CFAP20DC CFAP299 CFAP58 CGNL1 CHD2 CHD7 CHL1 CHN1 CHPT1 CHST11 CHST9 CIITA CIROZ CLEC1A CLIC2 CLIC6 CLIP2 CMIP CMTM8 CNNM2 CNR1 CNTN4 CNTN6 COBL COL24A1 COL5A1 COQ4 CPEB3 CPNE4 CPPED1 CPQ CR1 CRACD CRACR2B CRAMP1 CRISPLD2 CRPPA CRYBG1 CSF2RA CSF3R CSGALNACT1 CSMD3 CTCF CTNNA2 CUBN CUEDC1 CUX1 CUZD1 CXCL10 CXCR5 CYP2U1 CYP3A5 CYP46A1 CYRIA CYTH1 CYYR1 D2HGDH DACH1 DACH2 DCLK1 DDX11 DDX20 DDX60 DDX60L DECR2 DENND2A DENND2B DENND4A DENND5A DENND5B DHRSX DIP2C DISC1 DIXDC1 DLC1 DLG5 DLGAP2 DLL4 DNAH5 DNMBP DOCK1 DOCK2 DOCK4 DOCK9 DOK5 DORIP1 DPP3 DPYD DPYSL3 DRP2 DSCAM DSCAML1 DTHD1 DTNA DUS3L EBF1 EBF4 ECT2L EDA EDC4 EDIL3 EEIG2 EFNA5 EFNB2 ELMO1 ELOVL5 ENO2 ENO3 EPHA6 EPN2 EPS15 ERBB4 ERC2 ERG ERP27 ESRRG ETS1 ETV6 EVA1C EVC2 EVL EYA4 FAAH2 FAM131A FAM186A FAM193A FAM209A FAM227A FAP FAT4 FBXL20 FBXO2 FBXO32 FCHSD2 FCRL1 FCRL3 FES FGD4 FGD5 FGF14 FGF7 FHIT FIGN FILIP1 FLRT2 FLT1 FLVCR2 FMN2 FNBP1 FOXN3 FOXO3 FOXP1 FRAS1 FRMPD3 FRY FUT8 FYN GAB1 GABBR1 GABBR2 GALNT17 GALNTL6 GATAD2B GDA GDF7 GGT1 GHR GLCCI1 GLG1 GLYCTK GNA14 GNAO1 GNG2 GNG7 GNLY GNRH1 GOLGA6L10 GORASP1 GP6 GPC6 GPLD1 GPM6A GPM6B GPR137C GPR157 GPR34 GRAMD1B GRB10 GRB2 GRHL2 GRK3 GRM8 GSAP GSTM2 GTF2IRD2B GYPE H2BC13 H3C6 HACD4 HDAC4 HDAC9 HEPHL1 HERC1 HESX1 HHIP HIF3A HIVEP2 HMSD HNRNPA1L2 HRH2 HS3ST3B1 HS3ST4 HSF1 HSPA12A HYAL2 HYDIN IBA57 ICOS ID2 IDO2 IFT56 IGF1R IL11RA IL18R1 IL1R1 IL1R2 IL27RA IL7R IMMP2L ING4 INPP4B INPP5A INPP5D INSR INTU IQCN IQSEC2 ISM1 ITGA5 ITGA8 ITPR2 ITPRIPL1 IZUMO4 JAK1 JAKMIP2 JAML JAZF1 JMJD1C JUP KALRN KANK2 KAT6A KCNE1 KCNH8 KCNIP4 KCNJ6 KCNT2 KCTD12 KDELR3 KDM2B KDM4C KHDRBS2 KIF19 KIF1B KIF26B KLHL2 KLHL25 KMO KREMEN1 KRT7 L3MBTL3 L3MBTL4 LAG3 LAMA2 LAMA3 LAMB1 LAMP3 LARGE1 LCOR LDB2 LDLRAD3 LEKR1 LFNG LHX4 LIN28B LIPA LMO2 LNX1 LPAR2 LPGAT1 LPP LRCH3 LRIG3 LRMDA LRP1 LRP11 LRP12 LRRC37A3 LRRC4C LRRK2 LSAMP LTBP1 LTBP2 MACF1 MACROD2 MAFB MALRD1 MAML2 MAML3 MAN1C1 MAP3K5 MAP4K2 MAP4K4 MAPK10 MAPRE2 MAPT MARCHF1 MARCHF8 MARCO MARK1 MATK MB21D2 MBNL1 MBP MCF2L MCOLN2 MDFIC MED13L MGAM MGAT4C MGAT5 MICAL3 MID2 MILR1 MKRN3 MLLT3 MMP23B MNS1 MPDZ MPEG1 MPHOSPH8 MPP3 MPP7 MS4A1 MS4A6A MTARC2 MTSS1 MYH3 MYLK4 MYO7B MYO9A MYOM1 MYOT MYRIP NALCN NBPF20 NBPF3 NCAM1 NCF2 NCMAP NCOA1 NEDD9 NEGR1 NEK6 NELL2 NEXMIF NFAM1 NHS NIBAN1 NIBAN3 NID1 NIN NKD1 NLGN1 NLRC4 NOA1 NOMO3 NOSTRIN NPIPB3 NR3C2 NR4A3 NRBP2 NREP NRG2 NRG3 NRIP2 NRXN1 NRXN3 NTM NTN1 NXN OFD1 OGA OLR1 OPCML OSBPL10 OSBPL3 P2RY11 P2RY6 P2RY8 P3H2 PACS1 PAN3 PAQR4 PAQR6 PARD3B PARP15 PARP8 PARVA PATJ PBX1 PC PCDH17 PCDH7 PCGF3 PCGF5 PCSK4 PCSK5 PDCD2L PDE1C PDE3A PDE3B PDE4A PDE7A PDE7B PDGFRB PDZRN3 PDZRN4 PEBP4 PELI2 PFKFB4 PGAP3 PGGHG PHF13 PHLPP1 PID1 PIGV PIK3AP1 PIK3CD PIK3IP1 PIKFYVE PIP5K1B PITPNM2 PKD2 PLA2R1 PLAGL1 PLCB1 PLCB4 PLCG1 PLD5 PLEKHA5 PLEKHG1 PLEKHH1 PLEKHS1 PLPP3 PLXDC1 PLXDC2 PLXNA4 PM20D1 PNISR PNPLA1 PNPLA7 POLD3 POLI PON2 PPARG PPARGC1A PPM1E PPP1R2 PPP2R2B PRAG1 PRAM1 PRCD PRDM11 PRDM16 PRDM2 PRDM6 PRDM8 PREX2 PRKAG2 PRKAR2B PRKCA PRKCB PRKCE PRKCH PRKCQ PRKG1 PRKN PROS1 PRR16 PRR5L PRRX1 PRXL2B PTGDR PTGIS PTK2 PTPN20 PTPN3 PTPRB PTPRD PTPRE PTPRT PYGL RAB11FIP1 RAB20 RAB39A RAB40C RABGAP1L RADIL RAI1 RALGPS2 RAMP3 RAPGEF1 RAPGEF3 RARRES1 RASSF3 RBM23 RBM44 RBM47 RCAN2 REL RERE RFX3 RGL1 RGL4 RGS7 RHEBL1 RICTOR RIMS1 RIMS2 RIPK2 RIPOR2 RNF141 RNF144B RNF150 RNF207 RNF216 RNF32 RNPC3 ROBO1 ROBO2 ROGDI RPGRIP1 RPS6KA2 RPS6KL1 RRAS2 RSPH9 RTN1 RUBCNL RUFY1 RUNDC3B SAMD12 SARM1 SATB2 SAXO2 SBF2 SCARF1 SCCPDH SCN9A SCNN1A SEL1L3 SEMA6C SEPTIN6 SERINC5 SESN1 SESN3 SESTD1 SETD2 SETX SGCD SGIP1 SGMS2 SGPP1 SH3BGR SH3PXD2B SH3RF3 SH3YL1 SHANK3 SHC4 SHE SHROOM3 SHTN1 SIGLEC1 SIK3 SIPA1L1 SIPA1L3 SLC13A4 SLC14A1 SLC24A3 SLC25A25 SLC25A29 SLC25A37 SLC2A9 SLC35D2 SLC35F3 SLC5A11 SLC66A1 SLC6A16 SLC8A1 SLC8A3 SLC9A7 SLCO2A1 SLCO2B1 SLCO5A1 SLFN12 SLIT3 SMAD3 SMAD6 SMAD9 SMAP2 SMARCD3 SMIM18 SMN1 SMOC1 SMYD3 SNED1 SNORC SNX22 SNX25 SNX9 SORBS1 SORBS3 SORL1 SOX30 SPACA6 SPATA21 SPATA6L SPEF2 SPI1 SPIB SPIDR SPINT1 SPRED1 SPTBN5 SREBF2 SSBP2 SSH2 SSH3 ST18 ST3GAL6 ST6GAL1 ST6GALNAC3 ST6GALNAC5 ST8SIA1 STAB1 STAC STAP1 STARD8 STAT5B STK32B STOX2 STPG2 STRBP STX7 STXBP5L SUGP1 SULF2 SULT2B1 SVEP1 SVIL SYCP2 SYN3 SYT17 TAFA1 TANGO6 TBC1D25 TBC1D5 TBC1D8 TBX5 TBXAS1 TCF4 TCF7 TCF7L1 TDRD9 TEF TENM2 TENM3 TENM4 TET2 TEX14 TFEC TGFBI TGFBR1 TGFBR3 TGM1 THBS2 THEMIS TIGIT TLR1 TMEM100 TMEM117 TMEM131L TMEM132D TMEM143 TMEM150A TMEM163 TMEM220 TMEM255B TMEM273 TMEM38A TMEM74 TMOD2 TMPRSS5 TMTC1 TNFRSF18 TNFSF8 TNRC6B TNRC6C TNS3 TNXB TOGARAM2 TOP6BL TOR1B TPK1 TRAF3 TRAF5 TRAPPC9 TRAT1 TRIM22 TRIM36 TRIM55 TRIM68 TRIM9 TRIO TRMO TRMT61A TRPM2 TRPV3 TSBP1 TSHZ3 TSNARE1 TSPAN12 TSPAN33 TSPAN9 TTC22 TTC39C TTF1 TTN TTYH3 UBE2E1 UBE2E2 UBIAD1 UBR2 UBXN7 UCN UGT8 ULK1 UNC5C USH2A USP25 USP34 USP44 UST UTRN UVRAG VASH1 VAV3 VEGFC VEGFD VEPH1 VIPR1 VPS13B WDFY3 WDFY4 WWOX WWTR1 XKR4 XKR6 XKR9 ZBTB14 ZBTB16 ZBTB20 ZC4H2 ZCCHC7 ZDHHC14 ZDHHC15 ZEB2 ZER1 ZFAND3 ZFP30 ZFPM1 ZFPM2 ZHX2 ZNF140 ZNF160 ZNF181 ZNF208 ZNF232 ZNF253 ZNF318 ZNF324 ZNF331 ZNF347 ZNF366 ZNF385B ZNF446 ZNF483 ZNF513 ZNF516 ZNF521 ZNF527 ZNF562 ZNF566 ZNF594 ZNF615 ZNF630 ZNF649 ZNF658 ZNF681 ZNF724 ZNF737 ZNF74 ZNF780B ZNF804A ZNF831
Column: media-20.xlsx-down_4-feature

Genes (208): ABCA3 ADGRE5 AKAP1 AKT1 AKT2 ALDOA ANXA1 APOL6 AREG ASNS ATP5F1D ATP5ME BAX BCAT1 BCL2L1 BLVRA BRD2 BST2 C1QBP C2 C3 C4B CAPN2 CBLC CC2D1B CCND1 CD24 CD276 CD47 CD9 CDC25B CDH1 CDH3 CDK1 CEACAM6 CFB CFI COL1A1 COX4I1 COX5B COX6A1 COX6B1 CREB3L1 CST2 CTSH CXCL16 DDB2 DMBT1 DNMT1 DPP4 DTX3L DUOX1 DUSP6 E2F4 EGFR EGR1 EIF2AK2 ENO1 EPCAM EPHA2 ERBB2 ERO1A ETV7 EWSR1 FBP1 FH FLNB FOXA2 FUBP1 FZD5 G6PD GDF15 GLS GOT1 GOT2 GPC4 GPI GPT GPX1 GPX4 H2AX H3C10 HDAC3 HERC6 HK1 HLA-A HLA-DRB5 HLA-F HLA-G HMGA1 HOPX ID1 IDH1 IDH2 IFI27 IFI35 IFI6 IFIH1 IFIT3 IFITM1 IL18 ILF3 IRAK1 IRF3 IRF7 IRF9 ISG15 ITGA3 ITGB6 ITPK1 JUP KMT2D KRT18 KRT19 KRT7 LAMB3 LAMP3 LDHB LGALS3 LRP5 LTBR LY6E MAP2K2 MAP3K13 MCM7 MDM2 MET MICA MIF MLPH MST1R MTOR MUC1 MUC4 MX1 NAPSA NASP NDUFA11 NDUFA13 NDUFA3 NDUFA7 NDUFB10 NDUFB11 NDUFB4 NDUFB7 NDUFS7 NDUFS8 NKX2-1 NSD2 OAS1 OAS2 OAS3 PARP12 PARP4 PARP9 PCK2 PCNA PGC PIK3R2 PKM PKP3 PLA2G4F PPL PPP2R1A PRKDC PSAT1 PSMB10 PSMB5 PSMB7 PSMB8 PSMB9 RAC3 RAD50 RIGI RNF43 RPL7A RSAD2 SAA1 SDHA SERINC2 SERPINA1 SFN SFTPA1 SFTPB SFTPD SIGIRR SLC25A1 SLC2A1 SMARCA4 SOD1 SREBF1 STAT1 STAT2 STAT6 TACSTD2 TAP1 TECR TMEM163 TNFRSF12A TOP2A TRAF7 TXN2 TYK2 TYMP TYMS UBA7 UQCR11 UQCRQ
Column: media-8.xlsx-CTA_PanCK_Alveolar_up-Unnamed_0

Genes (145): A2M ACTA2 AKT3 ANGPT1 AQP9 AXL BATF3 BCL2A1 BCL6B BMP6 C7 CCL11 CCL23 CD14 CD200 CD274 CD34 CD37 CD4 CD6 CDC14A CDH5 CFD CGAS CLEC14A COL5A2 CPA3 CR1 CSF2RB CSF3 CX3CL1 CXCR3 CXCR4 CYBB DAB2 DIPK2B DLL4 DUSP5 ELMO1 ENG ERG ETS1 F13A1 FCN1 FGF2 FGF7 FGFR1 FGFR4 FLT1 FYN FZD1 FZD4 GADD45G GATA2 GIMAP4 GIMAP6 GNLY HCK HGF HHEX HPGD ICAM2 ID2 IL15RA IL18R1 IL1B IL3RA IL6 IL7R INPP5D IRAK2 IRAK3 IRF1 ITGA1 ITGA5 ITGA8 ITGAM ITGAX ITGB2 JAK3 JAM3 JAML KDR KIT KLF4 LAMC3 LCP1 LEF1 LEPR LIF LILRA5 LOXL2 LRRC32 LTBP1 LYZ MAP3K8 MCAM MEFV MME MMP9 MMRN2 MYCT1 NFIL3 NOS3 NOTCH3 PAK5 PBX1 PDGFB PDGFRA PDGFRB PECAM1 PGM2 PIK3R1 PIK3R3 PLA2G1B PLAUR PLCE1 PRDM1 PRKCE PTPRC RASGRP2 REL ROBO4 S100A12 SELL SNAI1 SOCS2 SOX17 STC1 TBXAS1 TGFB1 THBD TIE1 TNFAIP6 TNFRSF1B TNFSF9 TSPAN7 VCAM1 VCAN VEGFC VEGFD VSIR WIPF1 ZEB1 ZEB2
Column: media-8.xlsx-CTA_PanCK_Alveolar_down-Unnamed_0

Genes (157): APOL6 AQP5 ATOX1 AURKB BAGE BLVRA BST2 C2 C4B CBLC CC2D1B CCL19 CCL5 CCL8 CD276 CD38 CD79B CD8A CDC25B CDK1 CEACAM6 CFB COL1A1 COL1A2 COL3A1 COL5A1 COL5A2 COL6A3 COMP COX5B COX6B1 CRABP2 CREB3L1 CTSH CTSL CTSW CXCL10 CXCL11 CXCL12 CXCL9 DDB2 DGLUCY DHX58 DTX3L EIF2AK2 ETV7 GBP1 GBP4 GNLY GPT GZMA GZMB H2AX H3C10 H3C2 HAMP HERC6 HLA-DQA2 HLA-DRB5 HLA-G HMGA2 ID1 IDH1 IDH2 IDO1 IFI16 IFI27 IFI35 IFI6 IFIH1 IFIT2 IFIT3 IFITM1 IFNL1 IFNL2 IKBKE IL10RB IL1R2 IRF7 IRF9 ISG15 KRT18 KYAT1 LAG3 LAIR1 LGALS9 LILRA4 LILRB1 LILRB4 LY6E MAGEA1 MAGEA4 MCM4 MCM5 MUC2 MUC5AC MX1 MYBL2 NDUFA12 NDUFA3 NDUFB1 NDUFB7 NDUFS7 NKG7 NLRC5 NPM2 OAS1 OAS2 OAS3 OASL OLFML2B PARP12 PARP9 PCNA PDPN PHGDH PLA2G4C PLK1 PML PRF1 PSAT1 PSMB10 PSMB8 PSMB9 PSPH RAC3 RFC4 RIGI RIPK1 RRM2 RSAD2 SAA1 SAMD9 SFN SIGLEC1 SKP2 SLC25A1 SNAI2 SOCS1 SPP1 STAT1 STAT2 SYK TAP1 TAP2 TAPBP TDO2 THY1 TLR2 TNFRSF13B TNFSF13B TOP2A TP63 TRIM21 TXN2 TYMP UBA7
Column: media-8.xlsx-CTA_Syto13_Alveolar_up-Unnamed_0

Genes (148): ABL1 ACVR2A AKT3 ANGPT1 ANGPT2 APH1B ARMH3 ATF3 AXL BAMBI BCL2A1 BCL6B BCOR BMP2 BNIP3L C4BPA CCL11 CCL23 CCND2 CD83 CDK2 CFD CLEC14A CMTM6 CPA3 CREB5 CREBBP CX3CL1 CXCL2 CXCL3 CXCR1 DIPK2B DLL4 DOCK9 DST DUSP1 DUSP5 ELMO1 ERG ETS2 FBP1 FCAR FCN1 FGF10 FGF2 FGFR1 FGFR4 FLNA FLNB FOS FZD1 GADD45A GADD45G HDC HK2 HMGB1 HSPA1A ICAM4 ID2 IER3 IGF1R IL1A IL6R IL7R IRF1 ITGA1 ITGA8 ITGA9 JAM3 JAML KDM5C KDR KIT KMT2C KRAS LEPR LIF LRP6 MAML2 MAP3K8 MAPK8 MCAM MDM4 MECOM MME MMRN2 MXI1 NCF4 NFKB1 NFKB2 NFKBIZ NKD1 NOS3 NOTCH2 NR4A1 NR4A3 PBX1 PIK3R1 PIM1 PLAUR PLCB1 PMAIP1 PPL PPP2CB PPP3CA PPP3R1 PTGER4 PTGS2 PVR RAC1 RBL2 REL RHOA RHOB ROBO4 RPL23 RPS6 RPS6KB1 RRAD RRAS2 S100A12 SCGB1A1 SELE SELENOK SELP SERINC1 SERINC3 SNAI1 SOCS2 SOS2 SPRED1 SPRY1 SPRY4 STAG2 STAT5B STC1 TANK TFRC TGFBR2 TNFRSF10B TNFSF9 TPR TSPAN7 UBC VCAM1 VEGFD ZC3H12A ZEB1
Column: media-8.xlsx-CTA_Syto13_Alveolar_down-Unnamed_0

Genes (92): ADGRD1 AGBL1 AGO2 ANKFN1 ARHGEF38 ATF3 BCAT1 BMP2 BPIFB1 BRD2 CCN2 CD83 CIART CXCL2 CXCL3 DENND4A EDN1 EGR1 ELL2 FNDC3A FOS FOSB GATA6 GEM GPAM H2AC13 H3C2 H4C8 HDAC9 HIVEP2 HKDC1 HMCES IER2 IFIT3 IL1R2 IL22RA1 IQCN JUN KCNA7 KDM2B KDM6B KLF5 MGP MS4A4A MYC NCOA7 NEDD4L NFKB1 NFKBIA NFKBIZ NR1D1 NR4A1 NR4A3 NT5C NUP98 OR1L3 OR6K3 PCSK2 PER1 PGC PHF23 PIGA PLEKHG2 PPFIBP2 PPP1R10 PPP1R15B PROX1 PTP4A1 PTPRN2 RCAN1 RELL1 RFTN1 RIPK2 SEMA4A SLC7A2 SLC7A4 SPRY4 SYNE1 TCEANC TDRD7 TIPARP TLE1 TMEM88 TMPRSS9 TNFAIP3 TWIST2 UBR5 WDR27 WIF1 ZBTB10 ZBTB2 ZFP36
Column: media-12.xlsx-PanCK_up-Unnamed_0

Genes (145): ADAM15 ADAMTS13 ANKRD20A1 ARL2 ATP13A4 ATP1B1 BAGE3 BBC3 BCAM BICRAL BNIP3 C1QTNF4 C1R C1S CASP4 CBFB CCDC13 CD74 CD81 CDH13 CDK5RAP3 CHST5 CT47B1 CYP2A6 CYP4B1 DAPK3 DHFR DUX1 EEF2KMT EFEMP1 EIF1AY EPS8L2 FOXD4L5 GAK GAS6 GCK GJA1 GJA3 GNB1 GOLGA8J GSN H1-0 H2AC25 HLA-DQB2 HLA-DRA HLA-DRB1 HLA-G HOXB8 HSPB8 HTR2A IL4I1 INHBB KANK3 KDM4B KLRD1 KRTAP9-4 LAMA5 LMO7 LRP11 LUM LYRM2 MAZ MIA MKNK2 MLYCD MNX1 MORF4L1 NANOGNB NDRG1 NFYA NT5C1B NUPR1 OBP2A PALD1 PCGF2 PDZK1IP1 PGRMC2 PHLDB2 PLEKHN1 PON2 PRELID3B PRMT8 PRODH PSG6 PTK6 RCHY1 RNASE1 RNF181 RPS27L RPS4Y1 SACK1H SARDH SARS1 SCG3 SEC22B SEMA6C SERPING1 SERPINH1 SFXN3 SHD SIRT6 SLC16A3 SLC2A14 SNRPC SOX2 SOX4 SPATA13 SPDYE3 SPTBN4 STC2 SUN2 TBC1D10B TBC1D2 TBC1D3C TFF1 TMA7 TMEM106C TMEM50B TTC33 TTPA TXNRD2 VEGFA YARS1 YBX3 YPEL2 ZGLP1 ZNF253 ZNF28 ZNF346 ZNF43 ZNF430 ZNF431 ZNF468 ZNF492 ZNF587 ZNF587B ZNF595 ZNF600 ZNF611 ZNF626 ZNF737 ZNF763 ZNF782 ZNF814 ZNF888
Column: media-12.xlsx-PanCK_down-Unnamed_0

Genes (5): FPR1 HERC5 MX2 NT5C ZNF232
Column: media-12.xlsx-Syto13_up-Unnamed_0

Genes (7): IER3 IL6 LUM PES1 RALGDS SAMD1 ZNF383
Column: media-12.xlsx-Syto13_down-Unnamed_0

Genes (17): CD19 CD38 CD3D CD68 COL1A2 DNAH12 FUT4 HOPX KIT KRT5 MYH11 NCAM1 PECAM1 PKHD1L1 SCGB1A1 SFTPA1 TRPC6
Column: media-10.xlsx-Cell_type_markers_for_WTA-Markers

Genes (18): AGER CD163 CD3E COL3A1 CPA3 FBLN1 LRRIQ1 MPO MS4A1 MYL9 NGFR NKG7 PDGFRB PIGR SFTPA2 SULF1 VWF XBP1
Column: media-10.xlsx-Cell_type_markers_for_WTA-Unnamed_3

Genes (18): C1QA CAV1 CD3G CD79A CLDN5 COL6A2 CSF3R DCN ERICH3 FCGR3A LUM NTNG1 SCGB3A1 SFTPC SLAMF7 TP63 TPM2 TPSB2
Column: media-10.xlsx-Cell_type_markers_for_WTA-Unnamed_4

Genes (18): BPIFB1 C1S CD79B CDON CSPG4 DCN FCGR3A HECW2 ITGAL KRT14 LPCAT1 MMRN1 MRC1 NCOR2 RAB11FIP1 SNTN TAGLN TPSAB1
Column: media-10.xlsx-Cell_type_markers_for_WTA-Unnamed_5

Genes (19): ACTA2 AREG BANK1 CAPS CD4 CD8A CDH5 FCGR3B GUCY1A2 ITGB2 KRT15 LAMA3 LUM MS4A6A MUC5B NAPSA PTPRQ TFPI VIM
Column: media-10.xlsx-Cell_type_markers_for_WTA-Unnamed_6

Genes (20): ACTG2 ARHGAP42 BLK CD8B CDHR3 CEACAM8 CTSH EMP2 ENG IL7R ITGB4 KCNT2 KIAA1217 KLRD1 LAMA2 MMP2 MSR1 MZB1 RGS1 SEMA3A
Column: media-10.xlsx-Cell_type_markers_for_WTA-Unnamed_7

Genes (18): C1S CD55 ERBB4 FYB1 GZMA JCHAIN KLRF1 LAMP3 LDB2 MERTK PAG1 PKHD1L1 RALGPS2 RGS2 RP1 SLIT2 SORBS1 VIPR2
Column: media-10.xlsx-Cell_type_markers_for_WTA-Unnamed_8

Genes (18): ABCA3 ARFGEF3 ARHGAP24 ARHGEF26 CD247 COL4A2 DMD EPAS1 GLCCI1 HYDIN LSAMP PIP4K2A PPFIBP1 RPL13 SLC11A1 SLC24A3 TTC39C WT1
Column: media-10.xlsx-Cell_type_markers_for_WTA-Unnamed_9

Genes (18): ADGRL2 AFF3 ARHGAP15 BICC1 BMP2K C1R CP DNAH7 EPS8 FYN GNLY IGFBP7 MACROD2 NCKAP5 SLC8A1 SND1 SOX6 SYNPO2
Column: media-10.xlsx-Cell_type_markers_for_WTA-Unnamed_10

Genes (18): BCL11A C3 CFAP299 CLIC5 CTSB FLT1 INPP4B LTBP1 MET MYO1B PRF1 PRKCH PROX1 RPL28 SAMSN1 SDK1 SPATS2 ZNF385B
Column: media-10.xlsx-Cell_type_markers_for_WTA-Unnamed_11

Genes (17): ACTA2 CD19 CD38 CD3D CD68 COL1A2 FUT4 HOPX KIT KRT5 MAPK10 NCAM1 PDGFRB PECAM1 SCGB1A1 SFTPA1 WT1
Column: media-10.xlsx-Cell_type_markers_for_CTA-Markers

Genes (19): C3 CD163 CD3E CDH5 COL3A1 CPA3 EYA1 LAMA3 LTBP1 MPO MS4A1 MUC5B NGFR NKG7 PTEN RELN SETBP1 SFTPC SLAMF7
Column: media-10.xlsx-Cell_type_markers_for_CTA-Unnamed_3

Genes (19): ACTB AREG C1QA C1S CACNA2D3 CD36 CD3G CD55 CD79A CSF3R ENG FGF14 ITGAL LAMC3 MET NAPSA POU2AF1 RORA TP63
Column: media-10.xlsx-Cell_type_markers_for_CTA-Unnamed_4

Genes (12): C1R CCL21 CD79B CEACAM8 CTSH FLT1 ITGB2 KRT14 MRC1 NCOR2 NFKBIZ SAMSN1
Column: media-10.xlsx-Cell_type_markers_for_CTA-Unnamed_5

Genes (10): BLK CD4 CD8A DOCK9 EFNA5 ITGB4 KLRD1 LAMP3 MS4A6A RPLP0
Column: media-10.xlsx-Cell_type_markers_for_CTA-Unnamed_6

Genes (5): ABCA3 CD8B IL7R KLRF1 MSR1
Column: media-10.xlsx-Cell_type_markers_for_CTA-Unnamed_7

Paper: PMC7924267 (part 8 of 11)
